Paper: PMC9511898
Source: Rummagene, which extracts columns of genes from supplementary tables. Genes are given as human symbols even where the study used another organism, and not in the table's order.

Column: main.nxml--Primers
Genes (5): ACE, ACE2, AGTR1, GAPDH, TMPRSS2
